Source: Rummagene, which extracts columns of genes from supplementary tables. Genes are given as human symbols even where the study used another organism, and not in the table's order.

Genes (7): SIRT1, SIRT2, SIRT3, SIRT4, SIRT5, SIRT6, SIRT7
Column: fncel-12-00196.nxml--Sirtuin
Caption: silent information regulator 2 (Sir2) gene was initially identified in yeast (Shore et al., **1**)  Mechanisms of action for sirtuin family membersSIRT1SIRT2SIRT3SIRT4SIRT5SIRT6SIRT7

Paper: PMC6068278
